Source: Rummagene, which extracts columns of genes from supplementary tables. Genes are given as human symbols even where the study used another organism, and not in the table's order.

Genes (47): ACVR2A APOE AS3MT BARX1 BMAL1 BSN C8orf34 CDC5L CELF4 CHST3 COL11A1 COLGALT2 DCC EFNB2 EIF4E3 FAM53A FGFR3 FOXA3 GDF5 GFPT1 GH1 GSDMC HTRA1 IGFBP3 IGSF11 ILRUN KCNG2 MKRN1 MKX NCKAP5 NPM1 PANX3 POLR1F PRKN PTPRD S1PR3 SERPINA1 SIGLECL1 SLC10A7 SLC13A1 SLC25A21 SMAD3 SOX5 SPOCK2 SPON2 TGFA ZNF423
Column: 41467_2024_55326_MOESM3_ESM.xlsx-Prior_bp_GWAS_lead_vars-Unnamed_3; 41467_2024_55326_MOESM3_ESM.xlsx-Prior_bp_multi_ancestry_results-Unnamed_5

Genes (81): ABCB9 ACO1 ADARB1 ADGRA1 AGBL1 AKR1C1 ANAPC16 ASB3 ASCC3 AUTS2 AVIL BCL11A BMAL1 BPTF BSN BTAF1 BTBD16 CD14 CDK5RAP2 CDKL4 CHMP2B COL11A1 CPXM2 CRLF1 DCC DNAH5 DRD2 DYNC1I1 EOMES ESR1 EXD2 EXD3 FOXP2 GRIA1 GRK4 GRM4 GSDMC HPS5 HTT ILRUN KLF7 KLHL29 LOXL1 MAD1L1 MAML3 MAPKAP1 MARCHF1 MDGA2 MKX MRPS30 MTF1 MTMR3 MTMR9 NCAM1 NPHP3 NXPH1 PDCD11 PHF2 PLEKHA7 PLK2 PNPO PRR16 RABGAP1L RAD54L RPL6 SGCZ SLC30A6 SLC39A8 SMAD3 SORCS3 SOX5 SOX7 STIM2 TLR4 TLX3 TMEM182 TNKS ZBTB46 ZCCHC8 ZMYND8 ZNF423
Column: 41467_2024_55326_MOESM3_ESM.xlsx-multi_ancestry_FUMA_leadSNPs-Unnamed_10

Genes (54): ADARB1 ALDH2 ASCC2 ASCC3 BCL11A BLTP3A BTAF1 BTBD16 CDK2AP1 CHMP2B CHST3 COL11A1 CRLF1 DCC DRD2 EXD2 EYA2 FOXP2 GMPPB GRK4 GSDMC GTF2H1 HDHD2 HTT INKA1 INPP5B KLF7 KNDC1 LURAP1 MAML3 MDGA2 MRM2 MTMR9 NCAM1 NPHP3 PBX3 R3HCC1L RGS12 RP1L1 RPS10 SCRN2 SGCZ SLC30A6 SMAD3 SORCS3 SOS1 SOX5 TLR4 TMA16 TMCO6 TSFM UBE2D3 WNK2 ZCCHC8
Column: 41467_2024_55326_MOESM3_ESM.xlsx-multi_ancestry_FUMA_leadSNPs-Unnamed_24

Genes (51): ADARB1 ALDH2 ASCC2 ASCC3 BCL11A BLTP3A BTAF1 BTBD16 CDK2AP1 CHMP2B CHST3 COL11A1 CRLF1 DCC DRD2 EXD2 EYA2 FOXP2 GRK4 GSDMC GTF2H1 HDHD2 HTT INKA1 INPP5B KLF7 KNDC1 LURAP1 MAML3 MDGA2 MRM2 MTMR9 NPHP3 PBX3 R3HCC1L RP1L1 RPS10 SCRN2 SGCZ SLC30A6 SMAD3 SORCS3 SOS1 SOX5 TLR4 TMA16 TMCO6 TSFM UBE2D3 WNK2 ZCCHC8
Column: 41467_2024_55326_MOESM3_ESM.xlsx-BP_Dorsalgia_GTExQTL_loci_MR-Unnamed_12

Genes (70): ABCB9 ADAMTS16 ADGRA1 AIDA ANAPC16 ASB3 AVIL BCL11A BMAL1 BPTF CAMKV CDH6 CELSR3 CHMP2B CNTLN CPEB3 DCC DMRTA2 DRD2 EOMES EXD2 EXD3 FOXP2 GAK GRIA1 GRK4 HMGA1 HORMAD2 HTT IER3IP1 IGLON5 KCNK3 KLF7 KNTC1 MAML3 MDGA2 MED13L MLLT10 MTF1 NCAM1 NPHP3 NPSR1 NXPH1 PAM PBX3 PDCD11 PHF2 PLEKHA7 PNPO POLD3 POLR1C PRAG1 PRR16 RABGAP1L RAD54L RBFOX1 SLC39A8 SLC45A2 SMAD3 SNRPC SORCS2 SORCS3 SOX5 STIM2 TCF4 TMCO6 TNKS TRAIP ZMYND8 ZNF423
Column: 41467_2024_55326_MOESM3_ESM.xlsx-EUR_ancestry_FUMA_leadSNPs-Unnamed_8

Genes (803): AAGAB ABCB9 ABCC8 ABHD16B ABRAXAS2 ACAD10 ACP3 ACTN1 ACTR1A ADARB1 ADCY4 ADD1 ADGRA1 ADGRE1 AGAP2 AIRIM AKAP13 AKR1C1 AKR1C2 AKR1C3 AKR1E2 ALDH2 AMIGO3 AMT AMY2B AMZ2 ANAPC16 ANKHD1 ANKHD1-EIF4EBP3 ANKK1 ANKRD45 ANKS1A ANTXR2 ANXA1 APBB3 APEH APOL3 ARFRP1 ARHGAP9 ARHGEF25 ARHGEF40 ARIH2 ARL6IP4 ARMS2 ARPC5L ARSG AS3MT ASCC1 ASCC2 ASCC3 ASPRV1 ATP23 ATP2B1 ATP5MC1 ATP5MK ATP6V0A2 ATPAF1 ATRIP ATXN2 AUTS2 AVIL B3GNT4 BANK1 BARX1 BATF2 BCL11A BCL11B BCL2 BCO2 BDH2 BICD2 BIRC2 BIRC6 BIRC7 BLK BLTP3A BMAL1 BORCS7 BPTF BRAP BSN BTAF1 BTBD10 BTBD16 BTN3A1 C10orf105 C10orf62 C11orf58 C12orf75 C17orf58 C1orf122 C3orf18 C3orf62 C8orf74 CA2 CABP7 CACNA2D2 CACYBP CALHM1 CALHM2 CALHM3 CAMKV CAPN14 CARD19 CASTOR1 CAVIN2 CBX1 CCDC117 CCDC157 CCDC17 CCDC170 CCDC51 CCDC62 CCDC71 CCN3 CCR7 CD14 CD274 CD79A CDC25A CDH23 CDHR4 CDK2AP1 CDK4 CDK5RAP3 CDKL4 CEBPE CELSR3 CGGBP1 CHMP2B CHN1 CHST15 CHST3 CHTOP CIMIP7 CLC CLDN23 CLDND2 CLIP1 CLPS CMC1 CMSS1 CNNM2 COL11A1 COL6A1 COL7A1 COLQ COPZ2 COX4I1 CPEB3 CRLF1 CRTAC1 CRTC1 CTDSP2 CTNND2 CTSB CUZD1 CYB561D2 CYFIP2 CYP17A1 CYP1A1 CYP26A1 CYP27B1 CYSTM1 DAG1 DALRD3 DARS2 DBNDD2 DCAF5 DCC DCTN2 DDIT4 DDX46 DDX55 DEF6 DEFB134 DENR DHRS12 DHRS9 DHX30 DIABLO DIDO1 DMBT1 DNAH10 DNAJB12 DNAJC13 DNAL4 DNALI1 DND1 DOCK3 DOK7 DPEP2 DPEP3 DPY30 DRD2 DUSP18 DUSP3 DYNC1I1 DYNC1LI1 ECHDC2 EDAR EEF1A2 EEF1AKMT3 EEPD1 EFCAB13 EFCAB14 EIF2B1 EIF3D EIF4EBP3 ELFN1 ELL ELMO2 EOMES EPHA1 EPHA10 EPHA7 EPHB1 EPHX2 ERI1 ERP29 ESR1 ETFB EXD2 EXD3 EYA2 EZR FA2H FAAH FAM114A2 FAM120A FAM120AOS FAM167A FAM193A FAM86B1 FANCE FBXW12 FCGR1A FDFT1 FGD3 FGF10 FGF18 FGFBP3 FHIT FHL3 FOS FOSB FOXP2 FUOM GADD45B GALM GALNT1 GALNT10 GALNT17 GAPT GAPVD1 GBP1 GBP2 GBP5 GDF15 GFUS GGT5 GLI1 GMEB2 GMPPB GNAI2 GNAT1 GOLGA1 GOLGA6A GOLPH3L GPR52 GPX1 GRAMD1C GRIA1 GRIK2 GRIK3 GRK4 GSDMC GSTO1 GTF2H1 GTF2H3 HARS1 HARS2 HBM HCAR1 HCAR3 HCN1 HDHD2 HECTD2 HECTD4 HEMK1 HGFAC HHEX HIGD2A HIP1R HMGA1 HMGXB4 HMX2 HNRNPC HNRNPLL HORMAD2 HOXB2 HOXB3 HOXB4 HPS5 HSCB HSPA5 HTR1F HTT HYAL1 HYAL2 HYAL3 ICAM1 IDO1 IER3IP1 IFI44 IFI44L IFRD2 IGIP IGLON5 IHO1 IK IL2RB ILRUN IMPDH2 INA INKA1 INKA2 INPP4B INPP5B INPP5D IP6K1 IP6K2 IRAG1 IRF4 ISLR2 ITGA5 ITGB2 JCHAIN JMJD1C KATNAL2 KCNC1 KCNJ11 KIAA0040 KIF5A KLF6 KLF7 KLHDC8B KLHL20 KLHL26 KLHL27 KLRF1 KMT5A KNDC1 KNTC1 KPNA2 KRAS KXD1 KYNU LAMA5 LAMB2 LAMP2 LARP1 LDHA LDHAL6A LDHC LDLRAP1 LEF1 LGALS3BP LIF LIME1 LMNA LOXL1 LOXL4 LRFN1 LRPAP1 LRRC25 LRRC41 LRRC43 LRRC46 LRRFIP1 LSMEM2 LURAP1 MAD1L1 MAL MAML3 MANEAL MAP1LC3A MAP4K3 MAP7 MAPKAP1 MAPKAPK3 MAPKAPK5 MARCHF1 MARCHF5 MARCHF9 MARS1 MAST2 MAST3 MBD6 MCU MDFIC MDGA2 MEAF6 MEMO1 METTL1 METTL21A MFAP3 MFHAS1 MGST2 MICU1 MINDY1 MKNK1 MLXIP MMACHC MMD MOB2 MOB3C MON1A MORN2 MPHOSPH9 MRGPRX3 MRM2 MRPL10 MRPS14 MRPS30 MSANTD1 MSRA MST1 MST1R MTF1 MTFP1 MTMR3 MTMR9 MTRFR MUTYH MVB12B MYBPH MYT1 NAA25 NAA80 NCAM1 NCF2 NCF4 NCKIPSD NCR3LG1 NDUFA2 NDUFAF3 NEFH NEIL2 NELFB NF2 NFE2L1 NFKBIE NICN1 NINJ1 NIPSNAP1 NKG7 NLRC4 NME6 NNT NOP14 NOXA1 NPDC1 NPEPPS NPHP3 NPM1 NPRL2 NPY1R NR1H3 NR2C2AP NSMF NSUN4 NT5C2 NUCB2 NUDT1 NUDT3 NUMB NXPH1 OAS1 OAS2 OGFOD2 OPRL1 OS9 OSBP2 OSBPL7 P2RY14 P4HTM PACSIN1 PAOX PAQR6 PAQR8 PARP14 PARP9 PARVA PBX3 PBXIP1 PCDHA1 PCDHA10 PCDHA11 PCDHA12 PCDHA13 PCDHA2 PCDHA3 PCDHA4 PCDHA5 PCDHA6 PCDHA7 PCDHA8 PCDHA9 PCDHAC1 PCDHB10 PCDHB11 PCDHB15 PCDHB2 PCDHB3 PCDHB5 PCDHB7 PCDHB8 PCGF6 PDCD11 PDCD6 PDGFC PFDN1 PFKFB4 PGPEP1 PHETA1 PHF1 PHF2 PIAS2 PICALM PIK3C2A PIK3R1 PIK3R3 PINX1 PIP4K2C PITPNM2 PLBD2 PLEKHA1 PLEKHA7 PLIN4 PLXNB1 PML PNPLA7 PNPO POFUT2 POLN POMGNT1 POU1F1 PPDPF PPP1R3B PPP1R3C PPP6C PRAP1 PRDX1 PRDX6 PRKAR2A PRPF6 PRR15L PRR16 PRSS33 PRSS55 PSMB10 PSMD12 PSME1 PTCHD3 PTK2B PTPN11 PTPN4 PTPN5 PUS10 PYROXD2 QARS1 QRICH1 R3HCC1L RAB11A RAB20 RABEPK RABGAP1L RAD54L RASL10A RASSF1 RBM5 RBM6 RC3H1 REX1BD RFX2 RGL2 RGS12 RGS18 RGS19 RHBDD3 RHOA RHOB RILPL1 RILPL2 RING1 RNF123 RNF215 RNF4 RP1L1 RPEL1 RPH3A RPL10A RPL6 RPS10 RPS10-NUDT3 RPS13 RRP12 RSPO1 RSRC2 RTEL1 S100A10 SAA1 SAA2 SAA4 SAPCD2 SBNO1 SCAI SCRN2 SCUBE3 SEC14L2 SEC14L3 SEC14L6 SELENOM SEMA3F SERPINC1 SERPING1 SERTAD2 SF3A1 SF3A3 SFXN2 SGCZ SH2B3 SH3BP2 SH3PXD2A SHISA5 SIGLEC7 SIGLECL1 SIM1 SKAP1 SLC22A1 SLC25A13 SLC25A20 SLC26A6 SLC2A4RG SLC30A6 SLC31A2 SLC35A4 SLC35G1 SLC35G5 SLC39A8 SLC39A9 SLC4A7 SLC4A9 SLC67A2 SLC68A1 SLC75A1 SLK SLX9 SMAD3 SMIM29 SNIP1 SNRNP35 SNRPC SNX11 SNX2 SOFU1 SORCS2 SORCS3 SORT1 SOS1 SOX5 SOX7 SOX9 SP2 SP6 SPAM1 SPARC SPAST SPDEF SPDYC SPINK8 SPOCK2 SRA1 SRBD1 SRPK1 SSBP4 STAC3 STAT1 STMN3 STN1 STOML1 STRA6 SUPT3H SYNE2 TACC2 TAF11 TAF5 TAF7 TAGAP TAPBPL TBC1D14 TBC1D21 TBKBP1 TCEA2 TCFL5 TCN2 TCP11 TCTA TCTN1 TCTN2 TESK2 THOC5 TIMM8B TKTL2 TLR4 TMA16 TMA7 TMBIM6 TMCC2 TMCO6 TMED2 TMEM108 TMEM116 TMEM59L TMEM69 TMEM71 TMEM89 TNFRSF13C TNFRSF6B TNFSF4 TNIP2 TNKS TNKS2 TPD52L2 TRAFD1 TRAIP TRANK1 TREX1 TRIM8 TSC22D1 TSFM TSG101 TSPAN1 TSPAN31 TSPAN4 TTC12 TTC27 TUBB6 TUSC2 TUSC3 UBA52 UBA7 UBB UBE2D3 UBE2L6 UBL7 UCKL1 UCN2 ULK3 UPP1 UQCR10 UQCRC1 UQCRH USH1C USP17L2 USP19 USP4 UTF1 UTP11 VPS33A VPS37B VPS9D1 VSIG10 VSIG10L WARS1 WBP1L WDR46 WDR55 WDR6 WNK2 WSB2 XDH XKR6 YIPF4 YRDC YWHAH ZBTB46 ZCCHC8 ZFYVE16 ZFYVE28 ZGPAT ZMAT2 ZMAT5 ZMYND10 ZMYND8 ZNF423 ZNF511 ZNF512B ZNF589 ZNF75D ZNF76 ZNF77
Column: 41467_2024_55326_MOESM3_ESM.xlsx-multi_ancestry_FUMA_genes-Unnamed_1

Genes (802): AAGAB ABCB9 ABCC8 ABHD16B ABRAXAS2 ACAD10 ACP3 ACTN1 ACTR1A ADARB1 ADCY4 ADD1 ADGRA1 ADGRE1 AGAP2 AGBL1 AIRIM AKAP13 AKR1C1 AKR1C2 AKR1C3 AKR1E2 ALDH2 AMIGO3 AMT AMY2B AMZ2 ANAPC16 ANKHD1 ANKHD1-EIF4EBP3 ANKK1 ANKRD45 ANKS1A ANTXR2 ANXA1 APBB3 APEH APOL3 ARFRP1 ARHGAP9 ARHGEF25 ARHGEF40 ARIH2 ARL6IP4 ARMS2 ARPC5L ARSG AS3MT ASCC1 ASCC2 ASCC3 ASPRV1 ATP23 ATP2B1 ATP5MC1 ATP5MK ATP6V0A2 ATPAF1 ATRIP ATXN2 AUTS2 AVIL B3GNT4 BANK1 BARX1 BATF2 BCL11A BCL11B BCL2 BCO2 BDH2 BICD2 BIRC2 BIRC6 BIRC7 BLK BLTP3A BMAL1 BORCS7 BPTF BRAP BSN BTAF1 BTBD10 BTBD16 BTN3A1 C10orf105 C10orf62 C11orf58 C12orf75 C17orf58 C1orf122 C3orf18 C3orf62 C8orf74 CA2 CABP7 CACNA2D2 CACYBP CALHM1 CALHM2 CALHM3 CAMKV CAPN14 CARD19 CASTOR1 CAVIN2 CBX1 CCDC117 CCDC157 CCDC163 CCDC17 CCDC170 CCDC51 CCDC62 CCDC71 CCR7 CD14 CD274 CD79A CDC25A CDH23 CDHR4 CDK2AP1 CDK4 CDK5RAP3 CDKL4 CEBPE CELSR3 CGGBP1 CHMP2B CHN1 CHST15 CHST3 CHTOP CIMIP7 CLC CLDN23 CLDND2 CLIP1 CLPS CMC1 CMSS1 CNNM2 COL11A1 COL6A1 COL7A1 COLQ COPZ2 COX4I1 CPEB3 CRLF1 CRTAC1 CRTC1 CTDSP2 CTNND2 CTSB CUZD1 CYB561D2 CYFIP2 CYP17A1 CYP1A1 CYP26A1 CYP27B1 CYSTM1 DAG1 DALRD3 DARS2 DBNDD2 DCAF5 DCC DCTN2 DDIT4 DDX46 DDX55 DEF6 DEFB134 DENR DHRS12 DHRS9 DHX30 DIABLO DIDO1 DMBT1 DNAH10 DNAJB12 DNAJC13 DNAL4 DNALI1 DND1 DOCK3 DOK7 DPEP2 DPEP3 DPY30 DRD2 DUSP18 DUSP3 DYNC1I1 DYNC1LI1 ECHDC2 EDAR EEF1A2 EEF1AKMT3 EEPD1 EFCAB13 EFCAB14 EIF2B1 EIF3D EIF4EBP3 ELFN1 ELL ELMO2 EOMES EPHA1 EPHA10 EPHA7 EPHB1 EPHX2 ERI1 ERP29 ESR1 ETFB EXD2 EXD3 EYA2 EZR FA2H FAAH FAM114A2 FAM120A FAM120AOS FAM167A FAM193A FAM86B1 FANCE FBXW12 FCGR1A FDFT1 FGD3 FGF10 FGF18 FGFBP3 FHIT FHL3 FOS FOSB FOXP2 FUOM GADD45B GALM GALNT1 GALNT10 GALNT17 GAPT GAPVD1 GBP1 GBP2 GBP5 GDF15 GFUS GGT5 GLI1 GMEB2 GMPPB GNAI2 GNAT1 GOLGA1 GOLGA6A GOLPH3L GPR52 GPX1 GRAMD1C GRIA1 GRIK2 GRIK3 GRK4 GSDMC GSTO1 GTF2H1 GTF2H3 HARS1 HARS2 HBM HCAR1 HCAR3 HCN1 HDHD2 HECTD2 HECTD4 HEMK1 HGFAC HHEX HIGD2A HIP1R HMGA1 HMGXB4 HMX2 HNRNPC HNRNPLL HORMAD2 HOXB2 HOXB3 HOXB4 HPS5 HSCB HSPA5 HTR1F HTT HYAL1 HYAL2 HYAL3 ICAM1 IDO1 IER3IP1 IFI44 IFI44L IFRD2 IGIP IGLON5 IHO1 IK IL2RB ILRUN IMPDH2 INA INKA1 INKA2 INPP4B INPP5B INPP5D IP6K1 IP6K2 IRAG1 IRF4 ISLR2 ITGA5 ITGB2 JCHAIN JMJD1C KATNAL2 KCNC1 KCNJ11 KIAA0040 KIF5A KLF6 KLF7 KLHDC8B KLHL20 KLHL26 KLHL27 KLRF1 KMT5A KNDC1 KNTC1 KPNA2 KRAS KXD1 KYNU LAMA5 LAMB2 LAMP2 LARP1 LDHA LDHAL6A LDHC LDLRAP1 LEF1 LGALS3BP LIF LIME1 LMNA LOXL1 LOXL4 LRFN1 LRPAP1 LRRC25 LRRC41 LRRC43 LRRC46 LRRFIP1 LSMEM2 LURAP1 MAD1L1 MAL MAML3 MANEAL MAP1LC3A MAP4K3 MAP7 MAPKAP1 MAPKAPK3 MAPKAPK5 MAST2 MAST3 MBD6 MCU MDFIC MDGA2 MEAF6 MEMO1 METTL1 METTL21A MFAP3 MFHAS1 MGST2 MICU1 MINDY1 MKNK1 MLXIP MMACHC MMD MMP28 MOB2 MOB3C MON1A MORN2 MPHOSPH9 MRGPRX3 MRM2 MRPL10 MRPS14 MRPS30 MSANTD1 MSRA MST1 MST1R MTF1 MTFP1 MTMR3 MTMR9 MTRFR MUTYH MVB12B MYBPH MYT1 NAA25 NCAM1 NCF2 NCF4 NCKIPSD NCR3LG1 NDUFA2 NDUFAF3 NEFH NEIL2 NELFB NF2 NFE2L1 NFKBIE NICN1 NINJ1 NIPSNAP1 NKG7 NLRC4 NME6 NNT NOP14 NOXA1 NPDC1 NPEPPS NPHP3 NPM1 NPRL2 NPY1R NR1H3 NR2C2AP NSMF NSUN4 NT5C2 NUCB2 NUDT1 NUDT3 NUMB NXPH1 OAS1 OAS2 OGFOD2 OPRL1 OS9 OSBP2 OSBPL7 P2RY14 P4HTM PACSIN1 PAOX PAQR6 PAQR8 PARP14 PARP9 PARVA PBX3 PBXIP1 PCDHA1 PCDHA10 PCDHA11 PCDHA12 PCDHA13 PCDHA2 PCDHA3 PCDHA4 PCDHA5 PCDHA6 PCDHA7 PCDHA8 PCDHA9 PCDHAC1 PCDHB10 PCDHB11 PCDHB15 PCDHB16 PCDHB2 PCDHB3 PCDHB5 PCDHB7 PCDHB8 PCGF6 PDCD11 PDCD6 PDGFC PFDN1 PFKFB4 PGPEP1 PHETA1 PHF1 PHF2 PIAS2 PICALM PIK3C2A PIK3R1 PIK3R3 PINX1 PIP4K2C PITPNM2 PLBD2 PLEKHA1 PLEKHA7 PLIN4 PLXNB1 PML PNPLA7 PNPO POFUT2 POLN POMGNT1 POU1F1 PPDPF PPP1R3B PPP1R3C PPP6C PRAP1 PRDX1 PRDX6 PRKAR2A PRPF6 PRR15L PRR16 PRSS33 PRSS55 PSMB10 PSMD12 PSME1 PTCHD3 PTK2B PTPN11 PTPN4 PTPN5 PUS10 PYROXD2 QRICH1 R3HCC1L RAB11A RAB20 RABEPK RABGAP1L RAD54L RASL10A RASSF1 RBM5 RBM6 RC3H1 REX1BD RFX2 RGL2 RGS12 RGS18 RGS19 RHBDD3 RHOA RHOB RILPL1 RILPL2 RING1 RNF123 RNF215 RNF4 RP1L1 RPEL1 RPH3A RPL10A RPL6 RPS10 RPS10-NUDT3 RPS13 RRP12 RSPO1 RSRC2 RTEL1 S100A10 SAA1 SAA2 SAA4 SAPCD2 SBNO1 SCAI SCRN2 SCUBE3 SEC14L2 SEC14L3 SEC14L6 SELENOM SEMA3F SERPINC1 SERPING1 SERTAD2 SF3A1 SF3A3 SFXN2 SGCZ SH2B3 SH3BP2 SH3PXD2A SHISA5 SIGLEC5 SIGLEC7 SIGLECL1 SIM1 SKAP1 SLC22A1 SLC25A13 SLC25A20 SLC26A6 SLC2A4RG SLC30A6 SLC31A2 SLC35A4 SLC35G1 SLC35G5 SLC39A8 SLC39A9 SLC4A7 SLC4A9 SLC67A2 SLC68A1 SLC75A1 SLK SLX9 SMAD3 SMIM29 SNIP1 SNRNP35 SNRPC SNX11 SNX2 SOFU1 SORCS2 SORCS3 SORT1 SOS1 SOX5 SOX7 SOX9 SP2 SP6 SPAM1 SPARC SPAST SPDEF SPDYC SPINK8 SPOCK2 SRA1 SRBD1 SRPK1 SSBP4 STAC3 STAT1 STMN3 STN1 STOML1 STRA6 SUPT3H SYNE2 TACC2 TAF11 TAF5 TAF7 TAGAP TAPBPL TBC1D14 TBC1D21 TBKBP1 TCEA2 TCFL5 TCN2 TCP11 TCTA TCTN1 TCTN2 TESK2 THOC5 TIMM8B TKTL2 TLR4 TMA16 TMA7 TMBIM6 TMCC2 TMCO6 TMED2 TMEM108 TMEM116 TMEM59L TMEM69 TMEM71 TMEM89 TNFRSF13C TNFRSF6B TNFSF4 TNIP2 TNKS TNKS2 TPD52L2 TRAFD1 TRAIP TRANK1 TREX1 TRIM8 TSC22D1 TSFM TSG101 TSPAN1 TSPAN31 TSPAN4 TTC12 TTC27 TUBB6 TUSC2 TUSC3 UBA52 UBA7 UBB UBE2D3 UBE2L6 UBL7 UCKL1 UCN2 ULK3 UPP1 UQCR10 UQCRC1 UQCRH USH1C USP17L2 USP19 USP4 UTF1 UTP11 VPS33A VPS37B VPS9D1 VSIG10 VSIG10L WARS1 WBP1L WDR46 WDR55 WDR6 WNK2 WSB2 XDH XKR6 YIPF4 YRDC YWHAH ZBTB46 ZCCHC8 ZFYVE16 ZFYVE28 ZGPAT ZMAT2 ZMAT5 ZMYND10 ZMYND8 ZNF117 ZNF423 ZNF511 ZNF512B ZNF589 ZNF75D ZNF76 ZNF77
Column: 41467_2024_55326_MOESM3_ESM.xlsx-multi_ancestry_FUMA_genes-Unnamed_2

Genes (803): AAGAB ABCB9 ABCC8 ABHD16B ABRAXAS2 ACAD10 ACP3 ACTN1 ACTR1A ADARB1 ADCY4 ADD1 ADGRA1 ADGRE1 AGAP2 AGBL1 AIRIM AKAP13 AKR1C1 AKR1C2 AKR1C3 AKR1E2 ALDH2 AMIGO3 AMT AMY2B AMZ2 ANAPC16 ANKHD1 ANKHD1-EIF4EBP3 ANKK1 ANKRD45 ANKS1A ANTXR2 ANXA1 APBB3 APEH APOL3 ARFRP1 ARHGAP9 ARHGEF25 ARHGEF40 ARIH2 ARL6IP4 ARMS2 ARPC5L ARSG AS3MT ASCC1 ASCC2 ASCC3 ASPRV1 ATP23 ATP2B1 ATP5MC1 ATP5MK ATP6V0A2 ATPAF1 ATRIP ATXN2 AUTS2 AVIL B3GNT4 BANK1 BARX1 BATF2 BCL11A BCL11B BCL2 BCO2 BDH2 BICD2 BIRC2 BIRC6 BIRC7 BLK BLTP3A BMAL1 BORCS7 BPTF BRAP BSN BTAF1 BTBD10 BTBD16 BTN3A1 C10orf105 C10orf62 C11orf58 C12orf75 C17orf58 C1orf122 C3orf18 C3orf62 C8orf74 CA2 CABP7 CACNA2D2 CACYBP CALHM1 CALHM2 CALHM3 CAMKV CAPN14 CARD19 CASTOR1 CAVIN2 CBX1 CCDC117 CCDC157 CCDC163 CCDC17 CCDC170 CCDC51 CCDC62 CCDC71 CCR7 CD14 CD274 CD79A CDC25A CDH23 CDHR4 CDK2AP1 CDK4 CDK5RAP3 CDKL4 CEBPE CELSR3 CGGBP1 CHMP2B CHN1 CHST15 CHST3 CHTOP CIMIP7 CLC CLDN23 CLDND2 CLIP1 CLPS CMC1 CMSS1 CNNM2 COL11A1 COL6A1 COL7A1 COLQ COPZ2 COX4I1 CPEB3 CRLF1 CRTAC1 CRTC1 CTDSP2 CTNND2 CTSB CUZD1 CYB561D2 CYFIP2 CYP17A1 CYP1A1 CYP26A1 CYP27B1 CYSTM1 DAG1 DALRD3 DARS2 DBNDD2 DCAF5 DCC DCTN2 DDIT4 DDX46 DDX55 DEF6 DEFB134 DENR DHRS12 DHRS9 DHX30 DIABLO DIDO1 DMBT1 DNAH10 DNAJB12 DNAJC13 DNAL4 DNALI1 DND1 DOCK3 DOK7 DPEP2 DPEP3 DPY30 DRD2 DUSP18 DUSP3 DYNC1I1 DYNC1LI1 ECHDC2 EDAR EEF1A2 EEF1AKMT3 EEPD1 EFCAB13 EFCAB14 EIF2B1 EIF3D EIF4EBP3 ELFN1 ELL ELMO2 EOMES EPHA1 EPHA10 EPHA7 EPHB1 EPHX2 ERI1 ERP29 ESR1 ETFB EXD2 EXD3 EYA2 EZR FA2H FAAH FAM114A2 FAM120A FAM120AOS FAM167A FAM193A FAM86B1 FANCE FBXW12 FCGR1A FDFT1 FGD3 FGF10 FGF18 FGFBP3 FHIT FHL3 FNDC3A FOS FOSB FOXP2 FUOM GADD45B GALM GALNT1 GALNT10 GALNT17 GAPT GAPVD1 GBP1 GBP2 GBP5 GDF15 GFUS GGT5 GLI1 GMEB2 GMPPB GNAI2 GNAT1 GOLGA1 GOLGA6A GOLPH3L GPR52 GPX1 GRAMD1C GRIA1 GRIK2 GRIK3 GRK4 GSDMC GSTO1 GTF2H1 GTF2H3 HARS1 HARS2 HBM HCAR1 HCAR3 HCN1 HDHD2 HECTD2 HECTD4 HEMK1 HGFAC HHEX HIGD2A HIP1R HMGA1 HMGXB4 HMX2 HNRNPC HNRNPLL HORMAD2 HOXB2 HOXB3 HOXB4 HPS5 HSCB HSPA5 HTR1F HTT HYAL1 HYAL2 HYAL3 ICAM1 IDO1 IER3IP1 IFI44 IFI44L IFRD2 IGIP IGLON5 IHO1 IK IL2RB ILRUN IMPDH2 INA INKA1 INKA2 INPP4B INPP5B INPP5D IP6K1 IP6K2 IRAG1 IRF4 ISLR2 ITGA5 ITGB2 JCHAIN JMJD1C KATNAL2 KCNC1 KCNJ11 KIAA0040 KIF5A KLF6 KLF7 KLHDC8B KLHL20 KLHL26 KLHL27 KLRF1 KMT5A KNDC1 KNTC1 KPNA2 KRAS KXD1 KYNU LAMA5 LAMB2 LAMP2 LARP1 LDHA LDHAL6A LDHC LDLRAP1 LEF1 LGALS3BP LIF LIME1 LMNA LOXL1 LOXL4 LRFN1 LRPAP1 LRRC25 LRRC41 LRRC43 LRRC46 LRRFIP1 LSMEM2 LURAP1 MAD1L1 MAL MAML3 MANEAL MAP1LC3A MAP4K3 MAP7 MAPKAP1 MAPKAPK3 MAPKAPK5 MAST2 MAST3 MBD6 MCU MDFIC MDGA2 MEAF6 MEMO1 METTL1 METTL21A MFAP3 MFHAS1 MGST2 MICU1 MINDY1 MKNK1 MLXIP MMACHC MMD MMP28 MOB2 MOB3C MON1A MORN2 MPHOSPH9 MRGPRX3 MRM2 MRPL10 MRPS14 MRPS30 MSANTD1 MSRA MST1 MST1R MTF1 MTFP1 MTMR3 MTMR9 MTRFR MUTYH MVB12B MYBPH MYT1 NAA25 NCAM1 NCF2 NCF4 NCKIPSD NCR3LG1 NDUFA2 NDUFAF3 NEFH NEIL2 NELFB NF2 NFE2L1 NFKBIE NICN1 NINJ1 NIPSNAP1 NKG7 NLRC4 NME6 NNT NOP14 NOXA1 NPDC1 NPEPPS NPHP3 NPM1 NPRL2 NPY1R NR1H3 NR2C2AP NSMF NSUN4 NT5C2 NUCB2 NUDT1 NUDT3 NUMB NXPH1 OAS1 OAS2 OGFOD2 OPRL1 OS9 OSBP2 OSBPL7 P2RY14 P4HTM PACSIN1 PAOX PAQR6 PAQR8 PARP14 PARP9 PARVA PBX3 PBXIP1 PCDHA1 PCDHA10 PCDHA11 PCDHA12 PCDHA13 PCDHA2 PCDHA3 PCDHA4 PCDHA5 PCDHA6 PCDHA7 PCDHA8 PCDHA9 PCDHAC1 PCDHB10 PCDHB11 PCDHB15 PCDHB16 PCDHB2 PCDHB3 PCDHB5 PCDHB7 PCDHB8 PCGF6 PDCD11 PDCD6 PDGFC PFDN1 PFKFB4 PGPEP1 PHETA1 PHF1 PHF2 PIAS2 PICALM PIK3C2A PIK3R1 PIK3R3 PINX1 PIP4K2C PITPNM2 PLBD2 PLEKHA1 PLEKHA7 PLIN4 PLXNB1 PML PNPLA7 PNPO POFUT2 POLN POMGNT1 POU1F1 PPDPF PPP1R3B PPP1R3C PPP6C PRAP1 PRDX1 PRDX6 PRKAR2A PRPF6 PRR15L PRR16 PRSS33 PRSS55 PSMB10 PSMD12 PSME1 PTCHD3 PTK2B PTPN11 PTPN4 PTPN5 PUS10 PYROXD2 QRICH1 R3HCC1L RAB11A RAB20 RABEPK RABGAP1L RAD54L RASL10A RASSF1 RBM5 RBM6 RC3H1 REX1BD RFX2 RGL2 RGS12 RGS18 RGS19 RHBDD3 RHOA RHOB RILPL1 RILPL2 RING1 RNF123 RNF215 RNF4 RP1L1 RPEL1 RPH3A RPL10A RPL6 RPS10 RPS10-NUDT3 RPS13 RRP12 RSPO1 RSRC2 RTEL1 S100A10 SAA1 SAA2 SAA4 SAPCD2 SBNO1 SCAI SCRN2 SCUBE3 SEC14L2 SEC14L3 SEC14L6 SELENOM SEMA3F SERPINC1 SERPING1 SERTAD2 SF3A1 SF3A3 SFXN2 SGCZ SH2B3 SH3BP2 SH3PXD2A SHISA5 SIGLEC5 SIGLEC7 SIGLECL1 SIM1 SKAP1 SLC22A1 SLC25A13 SLC25A20 SLC26A6 SLC2A4RG SLC30A6 SLC31A2 SLC35A4 SLC35G1 SLC35G5 SLC39A8 SLC39A9 SLC4A7 SLC4A9 SLC67A2 SLC68A1 SLC75A1 SLK SLX9 SMAD3 SMIM29 SNIP1 SNRNP35 SNRPC SNX11 SNX2 SOFU1 SORCS2 SORCS3 SORT1 SOS1 SOX5 SOX7 SOX9 SP2 SP6 SPAM1 SPARC SPAST SPDEF SPDYC SPINK8 SPOCK2 SRA1 SRBD1 SRPK1 SSBP4 STAC3 STAT1 STMN3 STN1 STOML1 STRA6 SUPT3H SYNE2 TACC2 TAF11 TAF5 TAF7 TAGAP TAPBPL TBC1D14 TBC1D21 TBKBP1 TCEA2 TCFL5 TCN2 TCP11 TCTA TCTN1 TCTN2 TESK2 THOC5 TIMM8B TKTL2 TLR4 TMA16 TMA7 TMBIM6 TMCC2 TMCO6 TMED2 TMEM108 TMEM116 TMEM59L TMEM69 TMEM71 TMEM89 TNFRSF13C TNFRSF6B TNFSF4 TNIP2 TNKS TNKS2 TPD52L2 TRAFD1 TRAIP TRANK1 TREX1 TRIM8 TSC22D1 TSFM TSG101 TSPAN1 TSPAN31 TSPAN4 TTC12 TTC27 TUBB6 TUSC2 TUSC3 UBA52 UBA7 UBB UBE2D3 UBE2L6 UBL7 UCKL1 UCN2 ULK3 UPP1 UQCR10 UQCRC1 UQCRH USH1C USP17L2 USP19 USP4 UTF1 UTP11 VPS33A VPS37B VPS9D1 VSIG10 VSIG10L WARS1 WBP1L WDR46 WDR55 WDR6 WNK2 WSB2 XDH XKR6 YIPF4 YRDC YWHAH ZBTB46 ZCCHC8 ZFYVE16 ZFYVE28 ZGPAT ZMAT2 ZMAT5 ZMYND10 ZMYND8 ZNF117 ZNF423 ZNF511 ZNF512B ZNF589 ZNF75D ZNF76 ZNF77
Column: 41467_2024_55326_MOESM3_ESM.xlsx-multi_ancestry_FUMA_genes-Unnamed_9

Paper: PMC11814113 (part 1 of 2)
